Gene lists read by software from the paper's tables and supplementary files (Rummagene). Names were converted to human gene symbols, whatever the organism studied; row order is not kept.

Genes (321): APOBEC3G, SIK2, EIF2AK3, YWHAZ, HIF1A, DAPK1, BMF, MGAT5, FAS, STAT3, CDK11B, ERBB2, BAK1, DOCK1, ZNF32, SIRT3, LRP1, ITGB1, CBL, PTPN11, CDK11A, KL, AFP, MAPK8, ITPRIP, LTB4R2, CCDC178, CHEK2, PTEN, PLAT, DAP3, SFN, HGF, BAD, ATF4, SATB1, PAK3, MAPK1, PIK3R2, TNFSF10, VEGFA, LTF, GRHL2, TRAF2, TUBB3, CPEB2, SPIB, PARP1, CDCP1, PIK3CB, ITGA2, MYH9, AKT2, TWIST1, CDKN1B, CAV1, NTRK1, MNX1, HK2, RANBP9, BIRC5, CDKN1A, BRMS1, RELA, BSG, ANXA5, NAT1, BST2, SP1, ITGA4, GLI2, PRKCQ, MYC, SIRT1, PTPN1, CD44, FASLG, CASP9, ZEB1, PHLDA2, CASP8, CSPG4, CEMIP, BAX, EEF1A1, TGFB1, MAPK3, PPARG, CDKN2A, MMP11, CTNND1, HMCN1, CCND1, PPP2R2D, TP53, MAP2K1, HRAS, TLR3, E2F1, BCAR1, TLN1, ROCK1, NOX4, CLDN1, BMP6, NOTCH1, ITGB4, STK11, SEMA7A, LATS1, TIMP1, PPP1R13B, CDH1, PIN1, INHBB, EEF2K, NTRK2, CXCL8, HMOX1, EDA2R, TLE1, TCF7L2, EGF, NFE2L2, OLFM3, BRAF, PLAU, CCN1, SRC, PIK3CG, BRCA2, MAVS, MUC1, EPHA2, RPS6KB1, PTK6, SESN1, CFLAR, YAP1, MAPK11, EGFR, TSG101, CTTN, SESN2, NQO1, BIRC3, CCAR2, TLE5, CPT1A, PDCD4, ANGPTL2, MYO5A, VTN, RIPK1, BNIP3L, CEACAM3, IGF1R, ITGA6, PAK4, HTRA1, HAVCR2, MEGF11, PIK3R3, GLUD1, LGALS3, LAMB3, CEACAM6, TNFRSF1A, FASN, SDCBP, MMP2, MTDH, ZEB2, ITGA5, RAC1, SLC2A1, MCL1, PTHLH, ABHD2, ELANE, SNAI2, PYCARD, THBS1, ITGB3, CXCR4, CASP3, CASP10, SHC1, XIAP, SKP2, ITGAV, RAF1, BCL2L1, IFI27, ELK1, ABHD4, RAD9A, LMO3, EDIL3, CSNK2A1, AKT1, KLF12, SPINK1, CYCS, PPP2R5A, PAK2, BCL2L15, CCN6, CALR, MET, ITGA8, PTGS2, HRC, DAPK2, COL4A2, CASP6, ADCY10, CD63, PTK2, MTOR, SIK1, CCR7, BAG1, NRAS, MTA1, FN1, PRDX4, PDGFB, PPP2R2A, NOTCH3, BDNF, RB1, IL1RAP, CD24, TRIM31, ZBTB7A, PIK3R1, PRP4K, FADD, AR, CEACAM5, PAK1, TNFRSF10B, MMP13, KDM3A, PTK2B, ARHGEF7, BCL2L11, CDH3, GLO1, PRKCI, ANGPTL4, FGF2, ILK, ITGA3, PPP2R1A, LPAR1, CCN2, IGF1, PRKCA, RHOB, CEBPB, PLAUR, PTRH2, PPP2CA, VPS37A, LAMC2, AKT3, UBE2C, KDR, MSLN, CLU, PBK, CD36, KRAS, BID, PIK3CA, GDF2, MDM2, ANKRD13C, LGALS1, HMGA1, ETV4, PLG, CDKN3, BNIP3, CTNNB1, IQGAP1, CDH2, S100A4, TPM1, RBL2, RHOG, PDGFRB, CXCL12, NTF3, SESN3, EZH2, HSP90B1, IL6, EPHB6, PDK4, SIRPA, CRYAB, ABL1, RHOA, COL13A1, MMP9, CEACAM1, ZNF304, MYBBP1A, BCL2, IL17A, PLK1, LAMA3, CD151, PRKACA, TNFRSF12A, SMAD4, SERPINA1, SOD2
Column: 12935_2025_3752_MOESM2_ESM.xlsx-Supplemental_Table_1-gene

Paper: PMC11948803
